Paper: PMC10164132
Gene lists read by software from the paper's tables and supplementary files (Rummagene). Names were converted to human gene symbols, whatever the organism studied; row order is not kept.

Column: 41467_2023_38324_MOESM3_ESM.xlsx-Supplementary_Figure_14a_1-Unnamed_6
Genes (851): MACC1 NINJ2 CHP1 KRT19 ERBIN CAPN5 TCF4 RIPK1 PIEZO2 SH3GL3 NDRG2 EPS8L2 DDIT3 SERPINA1 MAGI3 IRX3 RUNX2 ATP6V1E1 MCL1 SNCG LDLR NYNRIN RAD21 PPP1R14C SMIM5 ADORA2B CERS3 PACSIN3 FAM3D TEC TIAM1 SERPINB1 SACK1A DEGS2 CD109 NUAK2 CDH3 GADD45G ACTG1 SLURP1 TMEM123 RECQL AREG CST3 TMSB10 CLDN7 CLCF1 CISH GALNT18 CPA4 CSTA TOX3 TUBB6 EGR2 GRIN3B COCH TPM1 CSNK1G3 DUOX2 AHNAK FOCAD DHRS11 JAML STK39 ID1 EPHA1 CP BCAS1 LRP11 SLC12A7 NRG1 RAB17 THAP10 SLC28A3 TKT PPP2R1B ZFAND5 HLA-E STK35 EPHX3 PLAAT2 HSPB1 TSTD1 PXDN GRHL3 LYNX1-SLURP2 SLC6A14 UXS1 CTNNAL1 ZKSCAN1 HES1 ARF6 TMPRSS11A ARL5B ZNF750 MMP1 IFITM1 LGALS3 SLC7A11 MARCKSL1 GJB6 CTNND1 HTRA1 KRT24 ST3GAL4 C2CD4B ZBTB7C NCEH1 ITM2A UPK1B LTBP1 PDK3 KRT12 GEM GALNT3 RDH10 PERP ZNF185 SH3BGRL2 SERPINE2 LRATD1 PFN1 SC5D GASK1B CDS1 RIOK2 DPYSL4 S100A9 RAPGEF4 CDH1 PTGER4 IRX5 ADRB2 PPIF MOCOS NHERF1 MAT1A SOX7 SEC16B MGST1 PLCB4 RARRES1 CPEB4 NRP2 SREBF2 ID2 NTRK2 STK17B MLPH PLBD1 IL33 CCNL1 LMNB1 EPHA2 GALNT12 SAP30 RAB25 PLAAT3 IL18 MAP3K20 BNIPL DCN MGARP COX8A APOBEC3A RBM47 TP53I3 MET TRIB1 TRIM29 HBEGF DSG1 ARHGEF7 ATP10B FAM114A1 CXCL6 SGK1 HSPB8 RHOC PRELID1 RELL1 OSBPL3 AGR3 C11orf96 ENC1 TNFRSF19 PSME4 GLO1 IGFBP2 FBN1 PIGA ZBED2 EPB41L1 B4GALT2 IGF2 RNF39 POF1B NECTIN4 CAMKK2 RASGRF1 ST3GAL1 KMO ZBTB7B ABI1 LFNG DSG3 SOD3 KIF16B VIM EDARADD ETV3 EYA2 E2F7 SERPINB2 CAB39L AFDN TNNT3 ABHD17B UGDH RIDA FMN1 PIP5K1A SLC25A25 OXR1 AQP6 LRG1 ZFP36L1 PRDX1 NET1 ERBB3 AMOTL2 RND3 PTGDS PLXDC2 DUSP10 WNK2 KRT23 TPRG1 NOTCH2 NR4A2 ERICH5 CKS1B ANXA11 B4GALT5 SH2D4A NBEAL2 MUC15 ENPP3 DKK3 NLK PDLIM5 SDC1 SOCS3 CHL1 TCEA3 AK1 SLC25A5 MAFB IKZF2 SERPINE1 TREX2 SLC7A1 CAMSAP3 ITGB4 ROR2 PTTG1 DAPL1 ALDH1A1 MPP7 CA6 ANK3 ZNF428 TAMALIN CA12 CYSRT1 TUFT1 GNPTAB INSIG1 SCD ITPKC PTPRS CRAT FAM135A DLK2 SLC6A6 SOX9 DEFB1 PPP1R36 KRT32 BMP4 SERPINB9 WNT3 NABP1 VMP1 DIPK2A EXOC6 PRR13 LAMC2 HSD17B2 WFDC2 PTTG1IP TMEM150C CD82 GYG1 CRIP2 CLDND1 LBH OCLN CRYAB KLK10 LYPD2 NFKBIZ SAT1 CNKSR3 FUOM VSIG8 IFI27 SOSTDC1 SPAG16 KIF1C CAMK2N1 NFATC2 CTSV SPOCK1 FAM184A GSTA3 CYP24A1 GPNMB HOPX MPZL3 ZHX3 SEMA3A METRNL SERPINB5 H2AJ SLC12A2 ITGA2 CD74 HEYL PLAU MTCH1 SLC12A6 PGLYRP4 KIF21A SLC16A10 PTPRD SEPTIN8 PELI1 PLA2G4A TMEM40 KRT3 MYO5B DSP LYPD3 MYD88 TGFB2 MVK SLC34A2 ROBO2 ADGRF1 MGLL TXNIP COL6A3 SLC9A1 HLF NR1D1 RHOD TGFBI DAPP1 ZNF57 KRT6A CALML3 TMTC3 KAT2B SLC23A2 SELENBP1 S100A16 SASH1 FAT2 BEX1 LYPD6B PTGS2 FILIP1L STK24 MAL COX4I2 SLC7A2 EPS8L1 GRHL1 NQO1 SPINT2 AQP3 CALM1 RASGRP2 BTG2 ARHGAP10 MAP1LC3A SLC2A1 S100A6 CRACDL FBLN2 RCBTB1 TRAF4 SULF2 HK2 EMB CACNA2D3 LGALSL DSC2 JAG2 ABI3BP CYP27C1 SERINC2 MAB21L4 C6orf132 LMO7 PIM3 MYCL CST6 HLA-DRA PPL RYR3 TBC1D8 ANK1 NDRG4 ANXA5 TAOK3 BRF2 FAM107A PID1 TOB1 PDLIM1 VANGL1 KLK11 CSTB TET2 CRLF1 CNDP2 LAMA3 MYO6 MUC20 PRKAG2 SCIN HPN VMO1 SYT8 CLDN1 ATP2A3 CTSC TIMP3 CLINT1 UAP1 FOSL2 GJB2 S100A2 DNAAF9 MMP28 ECM1 DUSP2 CCN1 PLEKHG1 TOP2A TACSTD2 DAAM1 CEMIP2 ISG15 LIMA1 GADD45B ACSL1 RAMP1 PHACTR1 TJP1 SLC35D1 CXCL14 SLK THSD1 RARG CIDEA BDKRB2 RAB11FIP1 PIM1 MTSS1 GSR CDKN2B PYGL EXPH5 USP43 BTBD19 CRYBG1 SERP1 EHF OLFM2 PLEKHG2 SLC60A1 PTGR1 EFNA1 GPC3 APOE BICDL2 SOX4 GPHA2 PCK1 SNX18 FRZB HTATIP2 HELB ZFP36L2 MLF1 ADRB1 FTH1 CRB3 PRUNE2 GADD45A ANKRD37 ZFP36 F3 KRT14 AGR2 ST14 TRIM71 IRF1 MT1X COMP TUBB2A TENT5B TOM1L1 CDR2 PTN DOCK5 CLEC7A CASP7 RGS2 CISD1 OSR2 FBXO32 FSCN1 PLA2G4F SNAI1 CRTAC1 TSC22D2 CLDN3 SLC2A14 PHLDA1 BSPRY CLDN4 RAPGEF3 SIPA1L1 NUPR1 CDKN1A TGIF1 C12orf75 PDCD4 PLA2G12A ARL4D MALL DUSP6 CREG2 NIN EGF TM7SF2 BNC2 LY6G6C COL16A1 SORL1 HES2 HOMER3 MSMO1 DDIT4 BBOX1 ALDH3A1 GSKIP ADM MYC STMN1 SDCBP2 SLCO3A1 NR4A1 PLAUR KIT KLF5 RCOR1 DAPK2 ARG2 CLEC2B IFI27L2 PDE1A PHLDA2 TSPAN18 ELL2 SFN PIR LYZ FNIP2 APCDD1 NRBF2 PTP4A1 S100A10 SCD5 ASPH SACK1G SDC4 ATP1B1 SEMA4A ACTG2 PLAC8 PDE4D CEBPD WDR1 OPTN SCEL NREP ANXA1 RASSF6 MOXD1 COL7A1 MACF1 IER5L CTSL MTUS2 AKR1C3 LRRC8C BCL2L13 SYNE1 PCDH1 CNOT6 HM13 OXSR1 CLIC3 UBE2Q2 KRT16 CHMP2B ALDH1A3 MKRN1 SPARCL1 IGFBP3 F2RL1 ETNPPL CRIM1 UNC5B MATN2 HOMER2 IGFBP7 RASSF4 C1orf116 DNAJB1 AGPAT2 MAMDC2 SEMA3C SPINK8 BPNT2 TMEM45A VTCN1 UACA GPX2 MPPED2 ADIRF WNT6 SCNN1A TRERF1 RAPGEFL1 EFEMP1 ZFAND6 GAREM1 MICU1 AQP5 CPXM2 PARVB S100A14 LSP1 TMEM265 BLNK LAMB4 TYMS TLR10 CAPN2 XDH ANGPTL4 PFKFB3 ARRDC3 RNF213 IL13RA1 MAL2 SMAGP RAB18 TMPRSS11D IGFBP5 EPGN AZGP1 MARVELD3 SPTBN2 WNT16 ABCC4 PRRG4 BNIP3L ARAP2 TWF1 NTN4 ANKRD35 PROS1 FBLN1 ADH1B GATM RHOV EIF4G3 OTUD1 TSPAN15 BCL6 PRKX ALAS1 PPP1R1B CELF2 RNASET2 EMP1 TIMP1 TNNI2 ATP13A4 DHRS3 BEX2 KRT4 SLC4A4 ID3 MDK A4GALT CDKN2AIP ARHGAP23 MSLN TMEM176B ZC3H12A SH3BGRL3 KLF6 PDE7A CXCL2 CYBRD1 WDR72 H2AZ1 RHBDL2 FHL2 TRIM36 ELF3 MEGF9 VSIR ME1 RGCC PLTP GLTP ENO1 TAX1BP1 PRDX5 TMPRSS11E EZR CREB5 TMEM144 KRT15 THBS1 TALDO1 ADGRF4 PENK G0S2 PPP1R3C ETS2 ACADM GRIA3 POSTN TENT5A SPAG9 GSN COL17A1 RNF19A CITED2 PIK3R1 ADAMTS1 CXCL1 BST2 DENND2C LAMB1 S100A4 PRSS27 EVPL NFKBIA SCARA3 GJB4 GPRC5A GAS1 BRCA1 CLU FHOD3 CD55 OVOL1 CHST9 MT3 PITX1 RASD1 KCNK1 SPMIP3 CYP26A1 IRF7 HES4 NOTCH3 PCDH7 RNF144B GCAT OSBPL1A GDPD2 SUCO CYTIP CCND1 ST3GAL6 MYH14 ABLIM1 TXNDC17 RB1 MBOAT1 FBXL12 SPARC MAFF RAB11A RCSD1 CEBPB NSG1 DPYSL3 ALS2CL PLEKHN1 VAMP8 DYRK2 PHLDB2 GIPC1 FAM107B SLC38A1 S100A8 TLDC2 ANGPTL7 SEL1L3 SLFN5 CXCL17 BARX2 EMP3 RAB3B GPX1 STX19 EPB41L2 GLS ADGRE5 RAP2B LAD1 VIT KRT17 PIP LY6D PALMD ANO1 MDM2

Column: 41467_2023_38324_MOESM3_ESM.xlsx-Supplementary_Figure_14a_2-Unnamed_7
Genes (314): HMGB2 PTP4A1 NBEAL2 UBE2S CD109 EVPL TUBA1A CLIC3 CITED2 PLAU PDK3 CA6 RND3 SAT1 BSPRY BCL2L13 MALL WDR72 KIT SGK1 SLC34A2 RASGRP2 EMP1 ACTG2 IFI6 SPINK8 CLDN4 ZFP36L1 TMPRSS11D ADH1B ZNF57 ID3 MYEOV E2F7 APOBEC3A DPYSL3 NQO1 UBE2Q2 ZFAND5 KLF4 ZC3H12A SERPINE2 ANGPTL7 IL33 SH3BGRL3 TNFRSF10A BNIPL IGFBP7 TIMP3 LFNG TXNDC17 DNAJB1 KLK11 KRT24 GPHA2 PIP FAM3D SERPINB2 MT3 AZGP1 SERPINB9 LY6G6C VIT LYNX1-SLURP2 ALDH1A1 PTGR1 CXCL1 SCEL IGFBP3 GSN KRT15 INSIG1 PIM1 TENT5A CRLF1 CXCL8 GIPC1 H2AZ1 DCN F2RL1 ACSL1 DUSP1 CXCL2 IGF2 CRIP2 ADORA2B RHOV DKK3 IFI27 ITM2B PRDX5 ASPH SNCG SLC6A14 MT1X MMP1 PPP1R1B ACTG1 S100A16 CKAP2 CST6 RB1 ID1 DEFB1 MYC DAPL1 CAVIN2 PLAAT3 MPZL3 SERINC2 COL7A1 ARRDC3 LYPD3 ELF3 CLDN1 CXCL17 CSTA MAL SCIN FSCN1 PEA15 CCND1 CNDP2 CXCL6 ZFP36 CCN1 ERICH5 CST3 TOM1L1 SLC20A1 CCNL1 MDK S100A8 CPEB4 FUOM KRT19 EPHX3 MAFB BICDL2 GPRC5A FBLN2 CLINT1 RASSF6 SNRPD3 HSPB8 RARRES1 VMO1 CLCF1 TRIM36 DSC2 CLU C1orf116 CNKSR3 STK39 B2M MAFF PLEKHN1 RGS2 TGFBI COL17A1 SERPINB1 HP1BP3 KRT14 CLDN7 S100A4 UACA HOPX MGLL CRYAB GPX1 AQP5 GLO1 PFKFB3 MGARP PTTG1 PPP1R3C TPPP3 MAB21L1 CTSC SCG5 TUBA4A KPNA2 EPHA2 SMAGP MAB21L4 BARX2 AGPAT2 KIAA2013 PLTP EXOC6 OVOL1 LGALS3 AGR3 DEGS2 MAT1A LPAR6 S100A2 CAPN5 RASSF4 H2AZ2 TACSTD2 NINJ2 LARGE2 FRZB PCK1 CA12 DSG1 STMN1 CRTAC1 TMEM150C RELL1 HES1 AGR2 ISG15 CLEC7A SERP1 ATF3 LYPD2 CXCL14 GADD45G CP SDC4 MCL1 NUAK2 CD55 LRRC26 RIDA SMIM5 PENK MAL2 ID2 ADIRF EPB41L2 SLC25A25 CDH13 SULF2 KRT17 MUC20 CD74 HSD17B2 CPE SPARC MSLN PTGDS RAB25 CYP24A1 ETNPPL OSR2 CRAT PERP RHOD WFDC2 NR4A2 UPK1B SPARCL1 IGFBP2 HLA-DRA CREG2 EZR CTSV SDC1 TMEM45A AQP3 SFN APOE YWHAB AREG KLF6 TENT5B S100A9 COX4I2 KRT3 LGALSL PLAAT2 ARL5B LYZ CALML3 MGST1 COMP ALDH3A1 NUPR1 DSG3 PPIF RAP2B PID1 GPNMB DHRS3 GADD45B GSTA3 KRT4 FOSL1 PYGL CPA4 CPXM2 S100A10 TPM1 ECM1 ATP2A3 DENND6A ENO1 DUSP2 TUFT1 VTCN1 EMP3 CLDN3 IL1RN ROR2 MTCH1 RPS24 PTGS2 CDKN1A KRT12 CYSRT1 ANXA1
